Gene lists read by software from the paper's tables and supplementary files (Rummagene). Names were converted to human gene symbols, whatever the organism studied; row order is not kept.

Genes (34): KLRK1 HMGCS1 HSD11B2 HSD17B6 HDAC9 AKR1C3 NOS1 DHCR24 CYP8B1 CRYL1 ADORA2B CYP26A1 NOX4 CYP7B1 PTGR1 ACMSD ACOT4 PDE4B GPT SLC10A1 SERPINA6 KYNU ASL PER2 ALDH1B1 MME ABCC8 ALDH1A1 ASS1 PER1 OAT CYP26B1 HMGCR CD38
Column: 41598_2022_7710_MOESM3_ESM.xlsx-Gene_Metabo_Network-Unnamed_1
Caption: analysis identified six subnets of genes encoding metabolic enzymes and the corresponding metabolites (Fig. **3**)  Supplementary Information 3

Genes (18): CMKLR1 ADCY10 ABAT TAS1R1 PTGS1 PRF1 SERPINE1 SDSL PFKFB1 PPARA AGXT DIO1 CCND1 SREBF1 SDS HK3 FABP7 PTGIS
Column: 41598_2022_7710_MOESM3_ESM.xlsx-Gene_Metabo_Network-Unnamed_6
Caption: analysis identified six subnets of genes encoding metabolic enzymes and the corresponding metabolites (Fig. **3**)  Supplementary Information 3

Genes (487): MUC16 FCRLA DNASE1L2 TIMD4 PCSK5 CHN2 ATF5 FABP2 MDH1B COL27A1 TMEM229B ACKR2 GIMD1 CD226 UPP2 RUNX3 KCNA2 NPTX2 KLF13 LAG3 MMP12 CLEC12A TMEM100 TEF HERC6 ADGRG2 DDX60 NOX4 SDS HRC HOPX RGN PRRG4 AGO4 CXCL10 STXBP5L IRF7 EGR1 RP1 RAB30 RASGEF1B SLPI CHRDL1 ALDH1B1 ANTXR1 SEMA4D NMT2 DYNC2I2 VNN1 HERPUD1 TNFSF13B TOGARAM2 SATB2 HDAC9 RHPN1 ITGAX NRG4 SP100 KLRK1 ITGA5 LAMC2 OAS2 PPP1R3G OAT IGFBP2 ACCS ALPL ADGRV1 KCTD15 COLQ AGXT OASL LY6E NPTXR HGD MYOF ASB5 CITED4 CCND1 CAPS2 SAMD9L ACP3 GINS1 CPB1 RAB7B PXMP4 POR LAYN ST8SIA1 GPAT3 TAGAP DMTN SEBOX CRYM ADAM8 ADH7 CHAC1 GLS2 RIC3 WNT2 PIGU PPARA INSIG1 RAPGEFL1 MS4A6A ANGPTL4 CYRIA RPRM ASS1 ADAMTS9 ADCY10 KIF7 ATP8A1 PER3 HLF SLC1A2 OSMR SCIN S1PR2 TBXAS1 ACOT1 CD96 UBD HEYL WEE1 EPHA4 GARNL3 CYP8B1 MFSD2A SULT1C2 SLC13A2 MYRIP PTGR1 PER2 GADD45B FRAS1 ANGPTL1 ADRB2 DPP6 UNC5B DNASE2B NPAS2 KCNH1 LOXL4 MAP3K5 ADAM11 GBP5 NRIP3 DNAH9 PGLYRP2 SLC10A1 SLC11A1 RSAD2 CPXM1 MAFF EDAR LPCAT2 PLPPR1 NNMT HSH2D SIGLEC5 ADORA1 PTGS1 GPA33 TBX21 HEBP2 LPIN1 GLB1L2 SDSL CRYL1 PSTPIP1 RUSC2 LY86 ST6GALNAC2 KLF11 UNC5D FLACC1 NUP62 B3GNT9 NTRK1 ELMO1 SLA SIGLEC8 RAB38 NFKBIA EDEM1 USP18 C7 MMD2 KLHL23 LRAT HSPA1B ABCG5 TOR3A NR1D2 ABAT GBP2 HSPB2 ALDH1A1 USP2 NBEAL2 ABCA8 DLG4 MX2 RUNDC3A ADH1A HSD17B2 IRAK1BP1 PRKCB ANKRD65 SUSD2 MARCO PLAAT1 CGREF1 CD46 MSC ATP2B2 SPATS2L KLKB1 CIDEA NR1I3 PIF1 CXCL13 CHMP4C DHCR24 NEU2 NRG1 TSKU GADD45G ASNS ADORA2B LONRF3 GFRA3 KRTCAP3 SLC6A6 TMEM150B SIDT1 NUSAP1 SERPINE1 NR1I4 CLSTN3 OAS3 TRIB3 DUSP6 SLC13A5 CD52 ZMYND12 PHTF2 ACMSD ABLIM3 DSG1 RNF125 TAS1R1 FCGR3A LPIN2 PHLPP2 UBAP1L PRF1 PAPLN OMD MS4A2 ANGPTL8 TOX3 NR0B2 FAM180A MCM5 BATF2 ADCYAP1R1 PDXP TLCD4 AKR1C3 GPR31 RHOF ADM MID1IP1 HACL1 NCAM2 TYRO3 NOS1 SERPINA6 PRPH TENM2 GLDC SLC13A3 FKBP5 SLC25A47 LAMA5 DIO1 MSANTD1 PDIA5 GPAT2 FZD5 PDE6C ACOT12 CEBPB ASL ADAMTSL2 SLC25A21 PLAU IGSF10 PTP4A1 RHOBTB1 NGEF TM6SF1 SLC12A3 NR1D1 MPV17L NECAB2 GPR88 TOB2 ENPP2 ID1 IQGAP3 HSD17B6 FABP12 RGS16 GPRIN3 DBP CD200R1L PLA1A SOX12 ETV6 SHD CMKLR1 TOP2A PTPDC1 ARHGAP15 PTK6 JDP2 HK3 KYNU PDE4B KIF26B ITM2A SLC17A2 SULT1C3 OCA2 TNFAIP3 CDC50B FOSL2 CISH ECM2 GCSAM HSD11B2 HMGCS1 DCLK1 PRAM1 IFIT1 CCDC148 MKI67 TFCP2L1 CHN1 ACOT2 GFRA1 ALAS1 AK4 GDPD5 LGALS3BP ENPP5 PLA2G2D NHP2 ABCG8 CATIP MAP3K6 CYP26B1 RHBDD2 SYT2 ADH4 CCR7 ADGRG5 ZAP70 TOMM40L TEX36 BMAL1 CDKN1A GALR3 GNAT1 PER1 LEAP2 HMGCR CYP26A1 ECHS1 NCR1 MME CYP51A1 SLC25A36 FXYD2 NAB2 BHLHE40 CD33 CHI3L1 FAXDC2 DCDC2 MEOX2 ACOT4 CCNE1 CYP7B1 PPP1R3B AASS SLC5A1 SLC10A6 TMIE PTK7 PTGFR NKG7 SOCS3 MBNL3 PARVG ABCC8 SDC4 FABP7 SIGLEC1 CD300LG GNAT2 CPA3 WFDC1 TLR7 NOD2 PEX11A LONRF1 ABCB9 RUNX2 TSC22D3 ENC1 SARM1 GBP4 CAVIN3 RBP7 NKX1-2 HAMP MX1 EME1 IL6R TCF24 PTGIS DUSP4 CCL22 KLRC3 ITGAD PLXNA4 EEIG1 H3-5 TP53INP1 GPT BHLHA15 ACER2 TTC9 TCAF2 PTGDS HMCN2 NIM1K CAMK2N2 IFIT3 SBSPON CSMD1 SHISA3 SLC41A3 FBLN2 IL13RA2 EPHX1 COL6A5 ZBP1 TMEM200B DNAH6 TENT5C CD38 REG4 PKIB HDC CALHM6 NUCB2 GREM2 CD244 CEMIP ELF4 FMO2 SORBS1 TLCD2 TNNC2 SREBF1 NHLRC1 CACNA1H OLFML2A FAM167A OTUB2 EHHADH SPEG
Column: 41598_2022_7710_MOESM3_ESM.xlsx-DEGs-PFKFB1
Caption: analysis identified six subnets of genes encoding metabolic enzymes and the corresponding metabolites (Fig. **3**)  Supplementary Information 3

Genes (488): DHCR24 CSMD1 S1PR2 IGFBP2 ACCS ADAM8 HSPA1B CLEC12A ADGRV1 OCA2 SUSD2 PLPPR1 TMEM100 SYT2 AKR1C3 POR TLR7 SORBS1 TNFAIP3 CDKN1A TMEM150B DNAH6 DCDC2 TYRO3 ECHS1 PFKFB1 MUC16 IRF7 CALHM6 LAG3 ELF4 SIGLEC1 OAS3 CYP26A1 DNAH9 MME SPATS2L ADORA2B UNC5D SERPINA6 ABCA8 SLC17A2 SLA IRAK1BP1 NECAB2 ID1 WFDC1 ACOT1 ASNS LY86 ASB5 RAB38 RBP7 TMEM229B ITGA5 ZBP1 HEYL HGD ABCC8 CHRDL1 GNAT1 ADH1A SLC25A21 ADH7 KLRK1 CD33 TTC9 NPAS2 SLC13A2 CXCL10 TOB2 RNF125 PTK6 DNASE2B COL6A5 SULT1C2 ACOT2 SIGLEC8 AASS PEX11A TBX21 IGSF10 PER2 ABCG5 ACP3 MMP12 ETV6 LPIN2 GDPD5 IQGAP3 ACKR2 PIGU PDXP UBD EPHA4 GFRA1 SLC10A1 NR1I3 LGALS3BP SOX12 ITGAD ENC1 CXCL13 RAB30 ENPP5 HRC MYOF NOX4 RIC3 ELMO1 GPAT3 MMD2 CD200R1L NIM1K TP53INP1 PTGIS SLC12A3 CISH ATF5 SEBOX GPRIN3 BMAL1 COLQ NCAM2 EPHX1 SLC13A3 HERPUD1 HOPX TMEM200B KCNH1 RHPN1 GIMD1 ITGAX SHISA3 IL13RA2 TOR3A RP1 TMIE TENM2 PER3 UNC5B LPIN1 CGREF1 ALDH1A1 ACER2 OASL ADAMTS9 MPV17L RSAD2 KLF11 INSIG1 EEIG1 FAXDC2 FXYD2 SARM1 OAT GCSAM PKIB HEBP2 COL27A1 DUSP4 OMD HSH2D LAMC2 CD46 PTGR1 MSC CD244 SDC4 SLC13A5 NR0B2 ADM MFSD2A FBLN2 NCR1 GPAT2 OSMR NHLRC1 EDEM1 PTGDS CATIP ST6GALNAC2 LPCAT2 MKI67 FOSL2 WNT2 ALPL HERC6 NRG4 CRYM EME1 MX2 IFIT1 DNASE1L2 TRIB3 HSD17B6 ARHGAP15 HK3 EHHADH MARCO ITM2A PRPH WEE1 RUNX2 NGEF PRKCB ATP2B2 MID1IP1 CAPS2 CD96 MCM5 RHOF USP18 GLDC PAPLN ADAM11 LONRF3 FCGR3A GPT CYP7B1 TIMD4 RASGEF1B MSANTD1 PLAU CMKLR1 STXBP5L ADGRG5 SPEG TCAF2 NOS1 TOP2A SDS HMGCS1 CCDC148 NPTXR CEMIP H3-5 CYRIA AGXT MBNL3 CPXM1 SDSL SCIN GNAT2 ASL PTPDC1 NOD2 TAS1R1 PARVG GPR31 UPP2 NPTX2 TENT5C GARNL3 PPARA CD52 ACMSD MDH1B KIF7 DLG4 CAMK2N2 NNMT TOMM40L DUSP6 ADAMTSL2 TLCD4 TCF24 UBAP1L OTUB2 CCR7 TEF RAPGEFL1 ANGPTL8 EGR1 ENPP2 NKX1-2 ADGRG2 LAYN CEBPB NFKBIA FZD5 ASS1 AGO4 ATP8A1 MAFF SEMA4D NMT2 FMO2 PHLPP2 GINS1 HDAC9 ABCG8 PER1 CHN2 TNNC2 NR1D2 HACL1 PXMP4 SIDT1 PLA1A CHI3L1 FABP2 GADD45B CCL22 HLF ZAP70 BHLHE40 SOCS3 SLC5A1 NHP2 PLA2G2D FCRLA SLC6A6 TEX36 RGS16 LEAP2 CPB1 ADH4 PSTPIP1 SLC25A47 RGN TSKU SLC41A3 JDP2 TOGARAM2 PTGS1 PPP1R3B CCNE1 MAP3K6 TFCP2L1 CD226 SLC25A36 RUSC2 CYP8B1 LOXL4 ADCYAP1R1 PPP1R3G REG4 TOX3 TAGAP NUSAP1 PTK7 CD300LG CRYL1 GREM2 MS4A2 GBP2 CIDEA SBSPON HMGCR TSC22D3 CD38 GLS2 NUCB2 NRG1 RPRM PDE6C MX1 PRRG4 HSPB2 LONRF1 CCND1 FAM167A ABAT AK4 HMCN2 SLC1A2 PRAM1 CAVIN3 HDC CLSTN3 DCLK1 CHN1 ANKRD65 GLB1L2 OAS2 ANGPTL1 TM6SF1 DSG1 NUP62 ACOT12 SULT1C3 DYNC2I2 CYP51A1 OLFML2A IFIT3 ACOT4 CHMP4C KLRC3 PHTF2 TLCD2 MAP3K5 ABCB9 CHAC1 SERPINE1 MYRIP GBP5 MEOX2 DPP6 NRIP3 GBP4 BATF2 PGLYRP2 GPR88 CDC50B FLACC1 LRAT RHOBTB1 ECM2 VNN1 NKG7 CYP26B1 ADORA1 IL6R SATB2 ANTXR1 GADD45G B3GNT9 SIGLEC5 HAMP RAB7B KLF13 FABP12 ST8SIA1 KLKB1 SLC10A6 KLHL23 CPA3 NEU2 TBXAS1 NAB2 GFRA3 GALR3 NTRK1 DBP FAM180A ADRB2 RUNX3 PIF1 HSD11B2 DMTN GPA33 SP100 ANGPTL4 PRF1 KCTD15 ADCY10 PLXNA4 NR1D1 RHBDD2 EDAR NR1I4 KYNU FKBP5 KIF26B ZMYND12 PLAAT1 BHLHA15 DIO1 DDX60 NBEAL2 TNFSF13B FABP7 SHD LY6E PDE4B KRTCAP3 CITED4 ABLIM3 FRAS1 ALDH1B1 SLC11A1 ALAS1 SREBF1 LAMA5 PTGFR CACNA1H PDIA5 HSD17B2 PTP4A1 SAMD9L C7 MS4A6A USP2 SLPI PCSK5 KCNA2 RUNDC3A
Column: 41598_2022_7710_MOESM3_ESM.xlsx-Converted_Rat_to_Hum-query
Caption: analysis identified six subnets of genes encoding metabolic enzymes and the corresponding metabolites (Fig. **3**)  Supplementary Information 3

Paper: PMC8913832
